Paper: PMC11247696
Gene lists read by software from the paper's tables and supplementary files (Rummagene). Names were converted to human gene symbols, whatever the organism studied; row order is not kept.

Column: ALZ-20-5062-s011.xlsx-Table_S5-Unnamed_1
Genes (197): SP100, MYCBP2, ZBP1, CARD16, JUND, SLFN5, CHURC1, IRF2, DTX3L, H1-10, OAS3, PSMA5, BRI3, APOL6, RSAD2, RPS10, GIMAP1, STAT2, XAF1, LYSMD2, SMCHD1, RIGI, LY96, HAPLN3, TRIM21, GPBP1, PLAAT4, IFI6, STAT1, UBALD2, EIF2AK2, HERC5, IFIH1, GADD45B, SP110, PSMB9, N4BP1, TYMP, CNP, LIMS1, RTP4, SNX6, GBP4, BLOC1S4, TAP1, ELF1, SOCS1, PNRC1, KLF2, ADAR, GBP2, SAMHD1, HELZ2, TNFSF10, CMPK2, ISG15, TSHZ2, SPATS2L, SLC3A2, NUB1, TRIM22, SRRM2, SMAP2, IFITM1, HNRNPD, PSME1, BTN3A2, SOCS3, IFIT3, NMI, TAPBP, CDKN2D, NT5C3A, USP15, USP18, CDV3, CHMP5, PML, IFI44, GNAS, CASP1, SYNE2, IFI16, NASP, GSDMD, IFIT2, GBP5, XRN1, SHISA5, TOP1, UTRN, LY6E, LPIN2, SAT1, MT2A, IFIT1, HLA-C, ETV6, PHF11, UBE2L6, PARP14, FBXO6, GIMAP4, PPM1K, DRAP1, TRAFD1, PARP9, ATP5F1D, TNFRSF14, TRANK1, OAS2, SBNO2, IFITM3, ARID5B, BST2, BRD7, SAMD9L, LAMP3, LAP3, DHX58, ZCCHC2, GNAI2, TARBP1, PLSCR1, FAM107B, CMTM8, TLE5, LGALS9, TRIM25, RPL30, HERC6, EPSTI1, IRF7, IRF9, SRSF7, GIMAP7, PNPT1, PLAC8, HLA-E, DDX60L, IRF1, SP140, SELL, RPS26, NUCLEOLIN, RBCK1, LGALS3BP, ZNFX1, MX1, HSH2D, FKBP5, TAF10, GIMAP2, IFI35, IL7R, PSIP1, CCR7, TMEM140, DYNLT1, ECE1, SF3B1, OAS1, PPP1R35, SAMD9, RNF213, TRADD, CEBPB, PSME2, DDX60, APOL1, MAF, TAP2, DNAJA1, MBD2, PARP12, CYTIP, SRSF9, IFIT5, OASL, ETV7, ARL4C, PSMB8, HNRNPF, SHFL, TMEM123, GBP1, PARP10, UBC, SETX, ISG20, IFI44L, MX2, MAP2K2, HLA-B, CD81, PSMA3, NSA2

Column: ALZ-20-5062-s011.xlsx-Table_S5-Unnamed_2
Genes (12): ISG15, IFIT1, XAF1, IFIT3, MX1, BST2, IFI6, IRF7, OAS1, STAT1, MX2, IFI44L

Column: ALZ-20-5062-s003.xlsx-Table_S7-Unnamed_7
Genes (1084): VPS35, JAK1, RBM47, SEC62, PARP1, CLEC7A, CD8A, CEP78, DDX6, RPS27A, CALM1, SGMS1, RAB11FIP1, CD69, STARD3NL, VAMP2, SCGB3A1, KLHL24, RPL15, AKAP13, SMC4, RIPOR2, ETS1, DNAJC1, C5AR1, ANXA2, MIDN, ATM, HOPX, ZRANB2, SOD1, FOLR3, PCSK7, PMAIP1, WARS1, TERF2IP, ISG15, HSPB1, CORO1C, ZFAND5, DNMT1, TOP2B, SCLT1, PHACTR1, SPG11, TCF7, CORO1A, STEAP4, ARHGEF3, ZEB2, COPB2, OSTF1, RPL17, HBB, DAZAP2, ITGAL, CXXC5, CHI3L2, CYBA, HLA-DRA, MAP3K8, CCND3, GNPTAB, HNRNPK, ZFYVE26, GZMH, MRPL23, RPS19, SYTL2, GZMA, GZMB, IGSF6, RPL26, ARPC5, CD300E, PTMA, NR4A2, CSTB, RPL9, ARHGAP30, RTN4, PIM1, DMXL2, TLE1, SH2D2A, ZNF683, RPS12, MBNL1, PYHIN1, RPL36, RPL13A, GBP1, ST3GAL5, DHRS7, ARRB2, POLR2L, RHOC, PTP4A2, PIP4K2A, C1orf162, FTL, MT-ND3, NKG7, SP110, NOP56, LYZ, ATP5F1E, FMNL1, CASP8, TRIB1, AHR, IL16, VSIR, NBN, RPL7A, FCGR2A, DDX5, SRP19, MT1X, CARD16, TPR, CIITA, MACF1, GHITM, PPP1CA, THEMIS2, RPS15A, CHURC1, GPR65, MYL12B, NUDT16, RPS10, TMSB10, BRD7, STX11, STK10, CD74, CLTA, SNRPG, RPS17, CD3D, NASP, FOS, FCER1G, KLRD1, JAML, RPL12, JUP, ZFP36L2, SETX, SERBP1, S100A11, RPSA, RPS2, PPP1R12A, CGGBP1, CCNI, SET, HSP90B1, CD38, RPS20, THRA, CEBPB, CTSD, RPS3A, KLF3, G0S2, LRRN3, LCK, ATP5MJ, BCL11B, S100A6, PRMT2, RPLP0, RAN, MYO1F, TXNIP, RNASE6, CCL5, RPL18A, HLA-B, LDHB, FCRL1, TSPO, THRAP3, H1-2, FGFBP2, KLF10, CDK11B, CAMK2D, EZR, GABARAP, RPL23, RBX1, CLTC, PRKCB, STX7, NCOR2, PDCD4, UBE2D1, SLC11A1, SELPLG, RPS21, SELENOK, LYST, SAT1, RPL23A, AKIRIN1, JAK2, H3-3A, ITGB1, HLA-C, CYTIP, CD40, CFL1, GBP2, DUSP1, IL2RB, CTSC, PSMA4, RPL39, AFF3, ITK, CD47, WHAMM, BCL7A, IRS2, FYB1, PRDX1, C5AR2, HMOX1, WSB1, GNAS, ADD1, CCT8, PBXIP1, HSPE1, JCHAIN, ARL4C, TMEM176A, POMP, FBP1, TSPAN14, PDZK1IP1, H3-3B, TLN1, FAM107B, DDIT4, PLAC8, MDM4, NDUFAB1, HBA1, ITM2B, EIF5B, PFN1, RBM39, CD37, PDK4, CDKN2D, PNISR, LAP3, B3GNT2, DNAJB1, RESF1, GAPDH, H1-10, IMP3, CYB561A3, CPNE2, ATP1B3, PTGER4, PRF1, IL2RG, SP3, RPL14, SLCO3A1, BCLAF1, SRSF5, PPP1R15A, IL17RA, CTSS, DSTN, PDE7A, GIMAP4, IRF1, FOSB, MSN, RPL34, RPL36A, COQ10B, ID2, MRPL20, ICAM2, ACTN1, RGS2, CD93, JMJD1C, ING1, BACH2, FGL2, TSC22D3, PTPRE, FAU, RCSD1, JUN, RPL7L1, UBE2J1, ANAPC16, GIMAP5, MYO9B, CLEC4A, LSM6, CD14, LANCL2, RSU1, APOBEC3A, ARPC5L, JARID2, HMGN3, SH2D1B, ABHD17A, RNMT, SRSF7, UBE2V1, AIF1, CSGALNACT2, RAC2, ATP6V1B2, CPNE1, PAPOLA, MYO1G, RGCC, MDFIC, S100A4, MTDH, ARL6IP5, GIMAP1, PDIA3, TNFAIP3, PRMT1, PSMA5, XBP1, STK17B, IFITM3, PRP4K, CITED4, SH3BGRL3, UBR5, IQGAP2, RPL31, LMNA, IFI35, TAGLN2, LSP1, MAP3K1, SH3YL1, TAGAP, TUBA1B, APOBEC3G, DDX17, NDUFB1, DENND3, XRCC5, CFLAR, IFNGR1, PECAM1, SLC25A3, CBX6, IKZF3, DAPP1, ATRX, HCLS1, EEF1A1, UQCRB, IRAK3, CD83, NUCKS1, PPIA, SLC32A1, SLC4A10, SYNE1, RAP1B, SMAP2, BRI3, MYD88, CX3CR1, NCR3, GPR183, EMB, CHMP1B, SLC38A1, HNRNPH1, FUS, BACH1, IFI44, SERTAD2, APBB1IP, ERH, IFI44L, MORF4L1, RPL38, ARPC1B, NDFIP1, RBM8A, BTF3, H1-4, PPP2R5C, YME1L1, TRIM22, HLA-DPA1, YWHAB, CD247, NADK, FKBP5, PAXX, RPS4X, ACTR2, PTPRA, PPIG, SBDS, BST2, RILPL2, TKT, RPS23, PTPN6, APEX1, NAIP, DPYD, FTH1, PSMA2, LMAN2, MYL12A, TCL1A, ZFP36L1, S100A8, CYCS, ABCF1, LAPTM5, CORO1B, EHD4, PIM3, CCT3, RGS18, PRDM2, IQGAP1, MT-ATP6, ERAP2, ZNF318, MS4A4A, CEP350, SKAP1, POLR2J3, SEC14L1, STAG2, C3AR1, VIM, ZBTB7A, SUPT16H, PTPRC, S1PR4, CD2, MICAL1, STMP1, RPL27A, ATP6V0C, SPOCK2, NFKBIA, CD82, SPN, DUSP2, RHOH, TMEM120B, SH3BGRL, SLC31A2, ITCH, ENO1, DUSP6, LUC7L3, CASP1, VAV2, RPS8, TYROBP, SEMA4D, SELL, DBI, SIRPB1, ABRACL, KLRF1, TCOF1, EGR2, YBX3, KLRB1, TUBB4B, BRD2, UBALD2, CD53, CA2, CHD2, CES1, CCT5, NRIP1, IDI1, VSTM1, DEK, DYNLT1, CLEC12A, PTMS, CDCA7L, DNAJC8, SQSTM1, TMEM176B, SERPINB1, NFKBIZ, OGA, IDS, P2RX5, ADGRE5, IFIT2, SON, RPS24, TBC1D10C, RPS13, ARHGDIB, TGFBR3, RPL37A, ATP6V0A1, RPL10, FCER2, CCNH, CCR7, KLRG1, CCNL1, GCA, HLA-E, NDUFB2, CDK2AP2, PELI1, CARD19, TUBA1A, CHMP2A, P2RY13, SGTB, SNX10, SPTLC2, SRGN, HSPD1, UBE2B, TES, ATP2B1, SCAF11, KMT2E, ADAM10, TOB1, BTG1, MAL, NBPF19, RPS14, IFRD1, LILRB1, C19orf33, RGS1, MFSD1, PSMA7, CD3E, H2AZ2, RAB27A, SMC1A, FPR1, S100A9, LITAF, CCDC85B, MYBL1, RPL13, SOD2, RPL24, TMPO, BTN3A2, SRPRA, IER5, EIF3J, EPS15, BTK, APMAP, LAT, COL6A2, TRAF3IP3, PLEK, RPL3, MX1, UTRN, TIMP1, CCL4, NCF2, DNAJA1, PARP9, FAM89B, CD160, UQCR10, TMSB4X, SOCS3, CNST, NUCLEOLIN, IL7R, CMC1, CD3G, NHERF1, ALOX5AP, AKR1C3, LILRA1, CLN8, MS4A1, VEGFA, RPS25, RPL28, CTSW, EAF2, TLR8, SLC40A1, NACA, ARPP21, UBA52, MARCKS, CAPZB, AKIRIN2, EIF3I, TLR4, NINJ1, RPL10A, SELENOT, TRA2B, GTF3C1, RACK1, MRPL34, CTNNB1, RSBN1L, UBL5, APLP2, GSTK1, PPBP, GRK3, TFRC, SUSD3, RPL21, HIGD2A, TNFSF13B, CIRBP, COPS2, PLAAT4, ROCK1, HLA-F, RPLP2, EIF1, ZNHIT1, OFD1, ACTR3, MT-CO2, MT-ND2, COPA, IGFBP7, CD7, POLD4, SRRM1, SRSF2, DBNL, DDX60L, ARHGAP45, ZNF706, KLRC2, SLC25A6, RPL19, MYC, BTLA, KIAA1958, DRAP1, CKLF, RPS9, NLRP3, PSMB8, TSPAN13, TAOK3, ISG20, ARMCX3, CST7, ARL14EP, MEF2C, CD8B, GAS7, LBH, GALNT1, PABPC1, COMMD6, RPS27, RPS28, NCF1, OAZ1, TENT5A, IKZF1, HIPK2, MT-ND1, RAB5IF, KRT10, TCEANC2, PHACTR2, GOLGA8B, SPCS2, RELT, LST1, BIRC3, RNASET2, RPL4, PARP14, CD27, ZFC3H1, VPS13C, HSP90AA1, SAMHD1, RIOK3, RSL24D1, SERPINA1, PASK, RPL5, BTG2, STOM, NUDT2, OAS2, THBS1, RNF213, MT-ND6, HLA-DRB5, EIF3A, KIF9, ARID5B, RPL27, RPL32, FCMR, PNPLA8, MECP2, MCL1, MYL6, SAMD9, KLF13, RALBP1, ARRDC3, ATP5MF, LDLRAP1, SLC8A1, IRF2BP2, STAT1, CRISPLD2, JUNB, ACTG1, CD52, KIAA0040, PSMB10, CENPC, YBX1, VCL, SP100, CD72, JUND, OGFRL1, MGAT1, ARL17A, AAK1, MBP, MT-CYB, DENND2D, TLE4, HNRNPA3, RPL8, LIMD2, BAZ1A, RAB29, VAMP5, KNDC1, TUBA4A, RGS10, ZFP36, NSD3, MRPL51, ADGRG1, LGALS3, TYMP, PRRC2C, XAF1, RAC1, MT-CO1, CD164, SNRPD3, PTPN7, HMGB1, PLPP5, SLFN5, LY6E, RNASEK, MYADM, EML4, ADGRE2, MT-ND4L, CTSA, GNAI3, GADD45B, PDE5A, BCL2, OAS3, HIF1A, DPYSL2, LDHA, OTUD1, PDE4D, TOMM7, CFD, MT-CO3, ITGA6, SLA, LEPROTL1, CAP1, PRDX5, RPL22, COTL1, SH3KBP1, KLF6, CHST2, MESD, GCC2, CD79A, TNFRSF25, USP16, GPR35, PNN, SRP9, LY9, RPL35A, PRDM1, KDM5A, GDI2, RCAN3, RPLP1, KAT6B, IGFBP2, RPA2, FCGR1A, SFRP1, ANXA1, HES4, STK17A, IER2, PSME1, ZNF207, GYPC, CITED2, GNLY, SIDT2, CASP4, IFIT3, IL1B, DOCK8, CLEC2D, SH3BP5, HMOX2, IRF2, MNDA, PIK3R1, IRF9, PROK2, ZNF394, CLIC1, KLF4, RPS7, IFI30, MT2A, EMP3, DYNLL1, BSDC1, HSPA8, ACAA2, MACROH2A1, ATG2A, FOSL2, CD22, GLRX, TPT1, G3BP2, TMBIM6, CLIC3, GSTP1, IL10RA, YPEL5, GABARAPL1, NAGK, FNBP1, RPS6, RAB10, RPS5, DAD1, PIM2, HNRNPU, CRIP1, KLF2, PSME2, ZBTB16, PDCD6, CARS1, EVL, GIMAP7, PNRC1, EEF1G, LCP1, TUT7, USP15, UBC, EEF1B2, TRIP11, UBE2D3, DDX21, SLC2A3, SLAMF7, PSMA8, RNF149, REL, HBEGF, RPL18, SF1, ATP6V0E1, TLK1, PTPN4, CDC42, SMCHD1, SPON2, RECQL, TRAT1, PLEKHA2, SOX4, CD79B, RPS26, NAP1L1, TXK, CD48, ELF1, SMDT1, IL4R, ASAH1, RPL35, IL32, RPS3, C20orf204, EIF4B, UCP2, BPTF, SMIM14, RPS16, RHOA, LTB, MT1E, GZMK, LEF1, NPM1, RPL7, KLRK1, HNRNPC, CYBB, DNAH11, SFT2D1, ACTB, MICOS10, SCIMP, PPT1, ATP6V1G1, LGALS2, TNFSF10, MT-ND4, RPL6, KLF11, RASGEF1B, LNPEP, ITGB2, RPL41, COX17, HVCN1, PTPN12, CEBPD, RPS18, DDX24, PLSCR1, EIF2S2, HLA-DPB1, RPL37, IFITM2, CRTAM, HNRNPF, SEL1L3, MPEG1, CYLD, NQO2, PPDPF, SERF2, VAMP8, SATB1, IFI16, BRK1, CD63, FCGR3A, ABI3, MX2, GCHFR, HNRNPH3, CLEC2B, MS4A7, H4C3, STN1, SH2D1A, IFITM1, ANKRD36C, SMCO4, HLA-DRB1, YWHAZ, PF4, CYRIB, RPL30, LGALS1, SEPTIN7, FRY, SARAF, CTBP2, MT-ND5, GBP5, TTC14, HLA-DQB1, AHNAK, MXRA7, YTHDC1, SCARB2, CALR, TMA7, SYNE2, IFI6, PATL2, PSMB9, ACP1, HCK, CD44, CST3, PTAFR, CALM2, SERP1, RPS29, DGKZ, CXCR4, SKAP2, EFHD2, TIMM10, HLA-A, SMARCE1, RPS15, TLR2, KCNMA1, HADHA, SUB1, APOL6, PGPEP1, H1-3, HLA-DQA1, S100A10, SRSF3, RBM3, FGFR1OP2, S100B, TAP1, LAIR2, SH3BP2, TNFAIP8, GBP4, SAMD9L, HLA-DQA2, PLP2, EPSTI1, BTG3, BCL11A, MRPL18, TXN, DDX3X, PSMB3, SFPQ, TRMT112
